Paper: PMC8661415
Source: Rummagene, which extracts columns of genes from supplementary tables. Genes are given as human symbols even where the study used another organism, and not in the table's order.

Column: Table_4.XLSX-D-Unnamed_2
Caption: regulation, showing the highest correlation with the SARS-CoV-2 infection process (Supplementary Figures 4A–C and **Supplementary Table 4**)  Correspondence of co-expressed genes and modules  Click here for additional data file
Genes (29): CP COL1A2 IFITM3 FAM151A CFI C1R TTR PROS1 NOSTRIN CFH VNN2 C3 REG3A HCAR2 C4BPA SAA1 HP CD38 C1S MGAM C5 CLGN REEP6 SAA2 LBP C4BPB SOD2 IRAK3 GK

Column: Table_4.XLSX-D-Unnamed_6
Genes (30): BCL2L1 MMD ETS2 BAIAP2L1 UPP1 ARHGAP27 FGL1 TINAGL1 CTR9 KCTD20 CFHR4 EPPK1 NINJ1 EPHA2 PRMT2IP RHOB NPIPA1 CLINT1 TMC6 VSIR SMAD7 SAMTOR FBXO8 NPR2 SPATA20 RARA AASDH ELF4 MANF KCTD15

Column: Table_4.XLSX-D-Unnamed_10
Genes (29): RSU1 DNMBP KLF3 MRPS9 THBS1 DIDO1 PSMC2 KANSL1 LMTK2 PDIA6 FBXO34 EXOSC8 PDE6D SSH2 SPEN FAM216A MRPL46 ZFHX3 CTSL PSMD14 ZCCHC9 CSRP2 SH3BP4 ZNF236 REXO2 PSMB1 MRPL9 NAV2 FABP5

Column: Table_4.XLSX-D-Unnamed_14
Genes (27): S100A6 COX17 S100A2 CENPW MGST3 OST4 DYNLT1 MRPL36 HSBP1L1 CRYAB MRPL14 PFDN6 LGALS1 SNRPD1 CLTA DMAC1 NDUFS4 RPL30 TMEM258 NDUFB2 BEX3 WASHC3 MRPS17 SF3B6 NPC2 RPL35A SKIC8

Column: Table_2.XLSX-A-Unnamed_2
Caption: of genes to confirm the reliability of the RNA-Seq results (Supplementary Figure 2A and **Supplementary Table 2**)  DEG lists and QPCR detection  Click here for additional data file
Genes (293): OASL CHRNG DPPA2 TET1 STAC2 MCF2 VASH1 TIMP3 ZKSCAN8 PGAM2 GALM CCNB1IP1 ERN1 PRKAR1B DYRK1A GPR15 FUT1 SHC3 PHF24 TET3 CIMIP2B YPEL2 LURAP1L TNFAIP3 EGFR AIFM3 SLC6A12 BEST1 TCN1 COX8C LYRM7 HAVCR2 NOXRED1 DDIT3 ZNF280B HEATR9 SPATA46 TMEM88 CBL ZNF398 GARIN4 EGFLAM NT5DC3 PER1 ZNF354C TAL2 SLC10A6 SERTAD4 NCCRP1 SH2B3 KLF6 TCP11L2 RHBDL1 ROM1 CACNB2 PRICKLE2 PRDM1 KRT12 HSD11B2 BMP2 ZNF121 HSPA1B SLC2A13 DNAAF6 NFAT5 TXNIP KLF9 RNF144B FLRT3 HMGN2 CCDC102B AVPR1B LENG8 CEACAM20 TNFAIP2 MROH7 TAGLN RNF112 NUPR1 GFOD1 HSPA1A MTX3 AFF1 CEP85L PLAC1 SLC9A9 NFKBIA CSRNP1 PARD6B MAP1LC3C FGF21 ACER2 TECPR2 SPATA13 GDPD3 IL17F HCN3 CXCL1 MCHR1 KLHL24 ZNF852 DDR2 OTUD1 SLC16A12 NEURL3 CRELD2 TMEM190 PRSS36 FBLN2 BACH2 PPP1R3B MAP3K2 FOXN2 INHBE NFKBIZ IFIT1 REL IL12A PTGS2 CPEB4 FES CLEC4A JAG1 CPEB3 MROH6 EGR3 HAS3 NR4A1 B3GALT1 MARCO PRDM10 ZBTB34 IL6 PDIA2 SLPI CYP27B1 CCER2 MIGA1 ABCA1 CORO6 IFIT2 DMGDH TEKT5 TENT5D INAVA KRT32 UCN CCL27 LHX4 SLC25A25 NR1D1 PER2 PLAG1 MOB1B CIMIP2A ENKUR GRIN2C FOS NR1D2 TPM2 MFNG SAMD9L NR4A3 ZC3H12C AOC1 GNRH1 CBLIF RFX3 SESN2 ENHO MDM2 TBC1D10C S1PR1 TMEM182 F10 STON1 ADGRG3 SORCS3 LRRC31 TRAF1 INO80D GADD45A ADORA2A CYP2J2 KCNH1 NRROS MRC1 EPX ZBED6 MKRN2OS ARRDC3 KDM7A CIMAP1B RTL1 USF3 TNFSF13B KDM6B ICAM1 ZNF846 GCNT4 ZBTB43 FRS2 IFIT3 ZFP36 MC5R THBS3 IRF1 RNF39 TBX20 PER3 ZNF217 DHX58 MYSM1 SLC5A11 CCN2 ARHGAP42 SLC43A3 RFX4 CKMT2 CACNB4 ADAMTS3 C1QTNF12 ZFY SIM2 GPRIN3 TBR1 FAM20A GGCT ARID3B ZNF490 FOXC2 TUBG2 DDIT4 CXCR4 ZNF597 LCT TP53INP1 SLC15A2 MPP3 KEL PTPRB PPM1N GAL3ST4 IPCEF1 RNF24 ZC3H12A SPAG4 ZMAT3 DLG4 ANKRD46 PGM2L1 IRGQ DOK3 ANKRD33B ADM MMP13 ROPN1L SLC7A11 LRATD2 ZNF697 CRYAB CCDC126 CSRNP3 MAPKAPK3 DDX60 ANGPTL7 HECW2 IL23A NOXA1 IFI44 LIMS2 FRZB KLRC1 AMN CXCL10 REM2 H1-5 ZBTB37 MT1X SCNN1A PTGFR KIAA1958 TMEM236 AZGP1 PTPDC1 PTX3 ZFP90 DGKE MARVELD1 SPRED1 MIOX MT-ND6 CIB2

Column: Table_2.XLSX-B-Unnamed_2
Caption: of genes to confirm the reliability of the RNA-Seq results (Supplementary Figure 2A and **Supplementary Table 2**)  DEG lists and QPCR detection  Click here for additional data file
Genes (1043): MAP3K8 SLC22A8 ADGRF3 SYNGR3 CFB ITIH5 UBXN11 ARHGDIB KLF10 HSPA1L PNLDC1 PKD2L1 PLCD3 PLGLB1 SULT1A2 GPR176 TSPAN12 VNN1 ADGRG3 TENT5C FBXO2 FUT6 SERPINB8 C6orf132 ERVW-1 MSR1 C1orf210 ERRFI1 LTB TMEFF1 HTRA1 CRHR2 MEDAG ALDH8A1 ACOT12 OSMR EGR1 SERPINA3 EDDM13 FICD BNIP5 RAB40B BMF ACSM1 CACNA1C ITGAL CCDC110 HRG RGS22 BMP8B A4GALT NFKBIZ COL1A1 CLDN14 PFKP STX1B PFKFB4 CCDC40 ADAMTS6 INHBE LIF APOBEC2 EEF1A2 R3HDML DEDD2 SLC17A8 MALRD1 ENC1 KCND3 BTBD19 ATP2B4 PLAAT5 WIF1 P2RX2 FNDC10 SEMA3B ADGRG5 KLHL30 PTGS1 MCOLN3 SYCP2 PHLDA1 NALCN CSTA GASK1B SLC29A3 SLC6A14 HES4 ABCA6 CACHD1 TAMALIN SHBG CACNG4 SULT1B1 PDZD7 DDN TMEM278 BGN TCIM MAP1A CRYBG2 ALPK1 KBTBD3 FUT3 NOS2 RGPD2 SOSTDC1 VPS37D ATP10B ACTL10 PLIN5 KLHL26 SLC16A12 RASSF10 DLL3 DLX2 ZBTB32 STPG3 MGAM2 EYS SPON2 HOXC4 HPGD FDCSP NR1H4 RPS6KA2 C2CD4B MAB21L3 SERPINA7 NEK10 CXCL8 PRICKLE2 C4BPA HOXD4 SNCG IRF1 CLCF1 LEFTY1 MSX1 CDA MAP1B RALYL SRSF12 NLRP14 PRNP TESK1 ANKRD37 CFHR1 NRL MAPK8IP1 SOCS3 GIPR RAB43 PWWP3B SLC6A12 CCDC74B S100A1 SYNE4 TNFRSF9 BATF3 HDAC9 ITGB1BP2 MT1M SLC48A1 ACHE FERMT3 CPNE7 RGPD1 TNS1 SAA2-SAA4 GRIN3B TAGLN SYT12 CYP21A2 DIO1 H4C9 PRIMA1 ENO2 MRAS TBX2 PLA2G2A ENTPD1 PLA2G4C AIF1L BMPR2 SYTL2 SUMO4 TRIM40 NEURL3 PCDH7 CPS1 WNT9B NEIL1 EFHD1 PODN MLIP BNIPL NRG1 ULBP3 CNIH3 TSC22D3 SLC5A4 PROX1 CD38 PARP9 KLRK1 SCN2A PDK2 FOLR1 ATG2B SLC16A3 CD300LF IL1RN PSMB8 IFT57 KCNAB3 CPA4 SAMD4A ART3 CCDC116 ACSBG2 NOTCH2NLA NAT2 CDH6 TMPRSS6 PAPPA2 DUSP4 FGD3 ZNF460 GPR179 APOL6 DACT2 AK8 PLSCR4 HSPA6 ZNF385C ARHGAP22 VWA1 ACTN3 FOSL1 TCF24 RASGEF1B ID4 C14orf132 EPN3 CCN1 EFNA1 ADM HPR NPNT C8B CXCL2 ERICH5 LGI2 CARD16 RAB27B FHOD1 GDF15 NAA80 USP27X LGALS3 PATJ LDLRAD1 CGA CCNO ANXA13 FGF2 APLP1 H6PD ADAMTS17 HP RORA DEPP1 PLGLB2 RGPD6 GBP2 FAM43B LAMA3 TGFB1I1 ADAM28 CLEC10A PER3 FREY1 EPHB3 TRANK1 ANGPTL2 VWA5B2 SMIM32 FAM78A NRP2 MGAT5 IGFBP1 PPP1R3E MYOM1 BAIAP2L2 PDGFRA GSTA1 MEIS3 NPAS1 DCDC1 VNN2 PLB1 TMC5 CFH SLC6A16 UTS2R PLD6 NRG4 KRT23 ANXA3 CCDC74A MX1 RANBP3L KISS1R PCDHGB7 RCSD1 KYNU ABCA10 IL32 CREG2 MAPK10 PYY SCN7A ZNF114 IRAK1BP1 COL19A1 GAD1 BIRC3 CD4 RAB27A PROX2 CUBN GABRR3 NUAK2 ST8SIA5 ESAM RASD1 TCAF2 GPR37L1 ACE GCNT7 CTSE GBP1 H2AC16 ATG16L2 CYSRT1 ANXA1 BHLHE40 SMIM22 FLRT2 BHLHE41 NACAD SPAG1 IRF9 CDK18 PARP10 NAMPT PLCB4 ZC3H12A CCNP CTSS H3-5 FGF19 GSTA2 AFM MT1G PLIN4 GPR3 COL4A1 NOXA1 KCNG2 AKR1C4 SHISAL2A NXPH3 LRRC17 ACKR2 TIFA NRGN BDKRB1 OSGIN1 BCL2L11 HSD17B6 MCF2L2 FOXQ1 NRAP ITGB6 REG3A THBS1 LAD1 CXCL10 TRIM15 BAAT SLC2A2 PNMA6A SUSD4 MACROH2A2 SNCAIP KCNT2 IL15RA SPATA46 PRR22 ITGA10 PPP1R3B CHST6 AVPR1A WNT11 CKMT1B COL16A1 CD82 LMO3 SLC39A8 SLC22A7 HSPB8 H2AC14 CCDC81 SLC5A3 S100A4 NPPB CISH MYCN CEBPD MAB21L2 TXNIP DIABLO SLC38A3 HAO2 TNFRSF19 CKMT2 BMP4 VGLL3 EXPH5 ITIH6 GLIPR2 MRO HIVEP2 SLC5A11 GRM8 PPP1R3G ENTPD2 ASAH2B SMIM1 CHST15 RARRES2 FCER1G TUSC1 FHIP1A TNFSF14 SBK1 PPP1R14A CA13 HJV GUCY1B1 PCDH9 BIK P2RY6 TDRD15 MICALL2 MARVELD3 FRZB AGBL2 DAGLA RNASE4 ANO1 TNXB CHAC1 PCDH1 NR4A3 GPR119 EFNA5 H4C15 BTN3A3 HSD3B7 C5AR1 HCAR2 FFAR2 ACSM2B PDGFRL DCHS1 RUNDC3B F2RL1 CFHR5 ALDOC SULT1E1 PGLYRP2 SSC4D CLMN HIC1 ENO4 SAA2 NXPH2 AK7 ABCC11 FSBP HMGCS2 UGT1A1 COL4A5 HAMP PRSS23 PZP C8A SLC44A4 EMX1 CYP2W1 HERC6 PCDHA5 UGT1A6 NDRG4 TGM2 OR12D2 PRSS35 CATSPERB TIMP4 C4A HOXA5 ARL4C PSMB9 METTL24 MSH4 IRAK3 BAIAP3 PSTPIP2 ITIH4 NAV3 CSF3 C4B ANKRD13B NPIPA7 CRYAB CCL26 SLC26A3 SOD2 LAT C15orf62 LRG1 COL1A2 CCDC85B FAM43A DNAH5 RND1 NPIPB12 PPFIBP2 ROBO3 CP SI FUT5 CRACDL PIGR CREB3L1 C4BPB TBC1D2 DUSP15 PCDHGB3 DRAM1 B4GALNT2 CHRD LECT2 TDO2 BAG3 EFCAB8 SLC1A7 PLOD2 USP43 CCDC71L EMP3 IL7 RAB36 RELB UAP1L1 HSD17B13 MYOF SULT1A3 NLRC5 CASP5 CYP2U1 LRP1B MARCO FOXP3 IL1R1 APOA5 LINGO1 SCN3A SLCO2A1 LYZ LRRC31 POFUT4 MAMDC4 FLNC TNFRSF13C SOCS1 TTYH1 LRRC57 TBX10 ALOX15 LIAT1 SLC25A12 ANO9 OR12D1 TAS1R3 SIK1 LOX DSG1 GADD45G STAT3 FYB2 PALMD FRMD3 SKIL CDC42BPG NUGGC LGALS1 CUX2 FAM156B C1QL1 SLC13A2 ST6GALNAC1 ATAD3C YPEL2 TNFAIP2 MYBPC1 MT1E CRIP2 LRTM3 PCNX2 SRXN1 H3C6 SULT1A4 PIK3IP1 ABCG8 TNFRSF12A TCN1 CYP2C19 LCN2 GPSM1 FMNL1 OLR1 DLGAP3 TBX4 C11orf42 MAFB SLC16A9 REG1A RAB42 KCNH7 VSIR TRIM8 TMEM88 GPR37 LRRTM4 FAM3B GADD45A SPINT1 ALPI CCDC78 YPEL4 LRP10 BTBD16 NKAIN1 LENG9 PRKN C3orf70 CXCL1 CDH4 TLR7 SH2D2A F13B ADCY10 SAP25 DMBT1 URAD SH3TC2 NAGS CPA5 MRGPRF RBM24 UBAP1L TP53INP1 C1R CYP1A1 BMP6 DEPTOR AKAP12 ZNF385B ALDH1A2 SMIM29 ATOH1 SLC25A45 CD44 ALG9 MAB21L4 SPACA6 NTN4 METRN MLXIPL MANSC1 ADPRH HOXD1 LOXL4 MAP2 MAPK8IP2 MBOAT4 PECAM1 FAXDC2 FMO1 PDE6A ENPP3 TLCD2 MYO15A CAPN8 ZEB2 NPIPB13 ICAM1 ORM1 PIK3AP1 NNMT KCNK7 INHBC SLC46A3 A4GNT DUOXA2 ZC3H12D DGCR6 PLA2R1 BTC KREMEN2 MCTP1 SQOR HCST SLC34A3 ODAD3 CFAP141 AKR1D1 ASB2 NHLRC1 F2RL2 CBLC S100A6 CDKN1C CCER2 TLR2 TMEM31 UNC5B TEX19 LTBP4 IL33 CAMK2N2 PAX5 BNIP3L HLA-F C3orf22 PIWIL2 BOK MT2A CIMAP1B SH2D5 CFHR2 SAMD11 MT1F HAS2 PLEKHS1 SLC34A2 TMEM176B NCF2 SEPTIN4 TNFAIP6 MISFA CDC42EP5 MEGF10 ANKRD1 CASP1 RAB26 DZIP1 RFPL3 PLAAT2 PYGO1 TMEM52 DENND2A FBLN5 SCNN1A DRP2 PCYT1B HAL HSPA1B MTUS1 CLDN18 PRODH GCNT3 FBN3 TRIM9 RBP2 MYLK2 ARL17B CYGB CCDC181 PRG4 TMEM130 KIRREL3 RAB39B CXCL6 SYT11 LGI4 TLE4 GK GADD45B CCDC154 MMP24 MUC6 MGAM ARG1 ACSM5 NOX4 ENPP7 IL4R C2CD4A KLHDC7B FOXO1 IQSEC2 UGT2B10 CSF3R FZD9 BOLA2B MTNR1A CXCL3 GARIN1A PCDHGA4 TUBB3 TAS2R3 TMEM231 KCNC1 ROBO2 ABCG1 ID3 C1orf226 TLE3 STYK1 SULT2A1 B3GALT2 MYH15 UMODL1 LAMC2 VKORC1 MT1X PRICKLE1 HPSE HABP2 DDR1 SKI AKR1B10 KCNJ8 ARL10 LBP APOD HPX TRIM29 GALNT12 TAS2R31 TCP11L2 CLDN6 PTX3 CREB5 FREM1 PHGR1 VWF ALDOB DYDC2 PRR15L LFNG KCNQ1 S100A9 PDK1 IFITM3 PRRT2 TMEM170B ENDOD1 CRISPLD2 SYTL3 RFX6 PELI2 THSD4 FAM151A RAB37 MT1B LSAMP MEAK7 SLC37A2 C1S HCAR3 TFEC RIPOR3 SLC16A8 H2AC4 UGT3A1 NOS1AP AREG CCN2 SAA1 TRIM17 SCN1B ARHGAP33 THEM5 SMTNL2 PROS1 SCARF2 TMEM54 CEACAM16 CARMIL2 MCAM BEST3 ABCB11 BAMBI PLCXD3 SLC35G6 LOC102723996 LYL1 CYP26A1 MUC1 COL7A1 ACSM2A SPP1 SPRY4 MT1A METTL27 KLHL14 PPFIA4 ELF3 TMEM176A ZG16 BCL3 TMC7 NR1I2 TRIM54 MYO18B FOS BRINP3 IGSF6 CLDN3 EPSTI1 KCNJ4 TRIM36 OPRD1 VDR MAMSTR GPR153 PADI2 CA12 TGFB3 FAAH CACNA1G PHLDA2 SLC2A9 GPX8 ANGPTL3 GAST UGT2B17 JUNB HMX2 KRTAP19-5 NCOA7 FGF11 M1AP ARSJ CCDC170 CXXC4 UGT2B15 SRPX2 ZNF804A HSPA1A HID1 ARTN GABBR1 STING1 CD37 PPP2R2C MTURN CFI BDH1 NCBP2AS2 SLC22A31 PIK3CD EHF GLI1 BEST1 DLL4 HTR1B TRIM50 MISP3 SYN3 VAX2 ITLN2 RBMS2 SIM1 TSPO2 P4HA1 HS3ST1 CEL SYTL5 MAPK11 CA11 NECAB2 LYPD6B PCDHGA11 DNAJB1 TMEM8B CIDEC DUOX2 KLHL24 LRP2BP RHCE IFITM2 CARD6 ADH1B LCT CCL4 MAP4K1 MMP15 CYP17A1 ANTXR1 LAMP3 RGPD3 PCK1 NFE2 AQP9 RIN2 RAPSN ALOX12B PDE9A NRCAM STEAP4 CCR10 ADH4 ADH1C CFAP45 DLX1 FAT3 DNAJB4 NUPR1 SPAG4 TRIM73 INHBA S1PR1 BACH2 RGS10 OAS3 SLC7A7
